Paper: PMC7266283
Gene lists read by software from the paper's tables and supplementary files (Rummagene). Names were converted to human gene symbols, whatever the organism studied; row order is not kept.

Column: MOL2-14-1252-s002.docx-2-AJAP1
Caption: Helsinki. Demographic and clinical characteristics of the patient study population are shown in Table **S1**  Table S1. Demographic and clinical characteristics of the patients in this study. Table S3. Sequences of the primers used in this study. Table S4. Hypermethylated genes. Table S5. Hypermethylated and down‐regulated genes  Click here for additional data file
Genes (455): ABCA8, ABCC11, ABCC9, ACACB, ACAN, ACTA1, ACTL6B, ACY3, ADAM12, ADAMTS16, ADAMTS2, ADAMTS20, ADAMTSL3, ADCY8, ADGRG1, ADGRL4, ADH1A, ADH6, AGMO, AK3, ALDH8A1, ALDOB, AMPH, AMY2A, ANKRD22, ANKS4B, APOBEC2, AQP12A, AQP8, ARHGDIG, ARHGEF38, ARL5C, ASB16, ASCL5, ATP2C1, ATP6V1G3, BANF2, BARHL2, BCAT1, BCL2L15, BHLHE23, BOLL, BRINP1, BSPRY, BTBD18, C1QTNF3, C4BPB, C5, C8A, CABLES1, CACNA1B, CACNB2, CACNG7, CACNG8, CAMK2A, CAPSL, CBLN4, CCNA1, CD36, CDH18, CDH20, CDH4, CDK5RAP3, CDRT15L2, CEL, CELA2A, CELA3A, CELA3B, CEP164, CERS4, CFAP251, CFAP45, CKMT2, CLCA1, CLCNKB, CLDN8, CLIP3, CLPS, CNEP1R1, CNKSR1, CNTN4, CNTN6, CNTNAP5, CPA1, CPA2, CPA4, CPSF4L, CPXM1, CRACD, CRACR2B, CRIPTO, CRMP1, CSMD1, CTNND1, CTRB1, CTRB2, CTRC, CTRL, CTXN3, CXCL17, CYP11A1, CYP3A43, CYP4B1, CYP8B1, CYYR1, DBX1, DCK, DEFB132, DGKI, DLEU7, DNALI1, DNMT3L, DOC2B, DPP6, DPYS, DRD5, EDAR, EEF1D, EGLN1, EHF, ELAVL4, ELP3, EMB, EPOR, ERICH1, ERLN, ERP27, EVA1A, EVX1, EXOC3L2, EYA4, F11, FABP9, FAM107A, FAM135B, FAM177A1, FAM184A, FBXL7, FBXW12, FERD3L, FITM1, FOXB2, FOXC2, FOXI2, FRMD4B, FSHR, FZD10, GABRG1, GABRG3, GALNT13, GALNT17, GALNT9, GALR1, GBX2, GCC1, GFRA2, GGCT, GINS2, GLRA1, GP2, GPAM, GPHA2, GPR26, GPT, GRAMD1B, GRB7, GRIA4, GRIK3, GRM5, GSG1L, GSTA5, GUCA1C, HDDC2, HKDC1, HMGCLL1, HMGCS2, HNF1A, HNF4A, HOXA3, HOXA4, HOXA5, HOXB3, HOXB6, HOXB7, HOXD10, HOXD12, HOXD3, HOXD8, HOXD9, HS3ST2, HYPK, IL22RA1, INPP5J, INSL6, INSYN2B, IQCJ, IQCJ-SCHIP1, IRGC, IRX1, IRX4, IRX6, ITGA8, ITIH2, KCNA3, KCNA4, KCNA5, KCNIP2, KCNIP4, KCNJ16, KHDRBS2, KIRREL2, KLB, KRT38, KRT39, KRT86, KRTAP4-8, LAMA1, LARP1, LCN2, LEP, LHCGR, LHFPL4, LMO3, LOXHD1, LRFN3, LRRC3B, LSM12, MACC1, MARVELD2, MAT1A, MATN4, MDGA2, MEP1A, MS4A8, MTFR1L, MTMR7, MTNR1B, MYH14, MYLK2, MYOM1, NBL1, NBPF15, NECTIN4, NEFH, NETO1, NIBAN2, NKX1-1, NKX2-6, NOX3, NPAS4, NPTX2, NPY5R, NR0B2, NTMT2, NUPR1, NXNL1, OLIG2, OR13J1, OR1G1, OR2L3, OR2S2, OR2T34, OR2W1, OR4S2, OR5AK2, OR6K3, OR7G1, OR8D1, ORM1, PAH, PALMD, PAQR6, PAQR7, PAX3, PCDH10, PCDH8, PCDHA3, PCDHB15, PCDHB3, PCDHGA12, PCDHGA7, PCDHGB4, PCDHGB6, PCDHGC4, PDE4B, PDIA2, PDP2, PDZRN3, PDZRN4, PENK, PEX19, PEX5L, PHKG1, PHYHD1, PIAS2, PKD1L2, PLA2G1B, PLG, PLIN1, PNLIP, PNLIPRP1, PNLIPRP2, POLD4, POLR3G, POU3F3, PRAC2, PRB2, PRDM14, PRKCB, PRKCD, PROKR2, PROX1, PRPH, PRR15L, PRRX1, PRSS1, PRSS8, PTPRN, PXDN, RAB26, RBBP8NL, RBFOX1, RBM47, REG1A, RILP, RIMKLB, RNF128, RNF186, ROPN1, ROPN1B, RORC, RYR2, SALL1, SALL3, SAMD9L, SAXO1, SBK2, SCHIP1, SDCBP2, SERTM1, SFRP1, SGK2, SINHCAF, SIX6, SLA, SLC11A2, SLC13A1, SLC15A2, SLC17A1, SLC18A3, SLC22A31, SLC24A4, SLC25A23, SLC27A6, SLC32A1, SLC35D2, SLC35F4, SLC5A10, SLC6A11, SLC6A15, SLC6A2, SLC6A3, SLC7A14, SLC9A4, SMAD3, SMIM17, SMIM3, SORCS1, SORCS3, SOX1, SOX11, SOX17, SPAG6, SPHKAP, SPON1, SPSB3, SRD5A2, SRRM4, SST, SSTR3, SSTR4, ST6GAL2, STX19, SYN3, SYNDIG1L, SYT10, TAC3, TAFA5, TBC1D19, TBX20, TCERG1L, TCF15, TCP11, TERT, TFAP2E, TINAG, TLX3, TMC6, TMEM108, TMEM125, TMEM132C, TMEM132D, TMEM179, TMEM190, TMEM72, TREH, TRH, TRIM40, TRIM58, TRIML2, TRPM2, TSACC, TSPAN31, TUNAR, TWIST1, TXNDC9, UCHL1, UGT2A3, UNC5D, UTF1, VAT1L, VAX1, VIPR2, VSIG10L, VSTM2B, VWC2, WT1, XDH, XKR4, ZFP30, ZFP42, ZG16, ZIC1, ZIC5, ZNF135, ZNF154, ZNF208, ZNF382, ZNF454, ZNF484, ZNF492, ZNF529, ZNF540, ZNF565, ZNF573, ZNF578, ZNF667, ZNF728, ZNF729, ZNF732, ZNF835, ZNF98, ZSCAN1, ZSCAN18, ZSCAN5A

Column: MOL2-14-1252-s002.docx-3-Gene
Genes (69): ACY3, ADH1A, ALDOB, AMY2A, APOBEC2, AQP12A, AQP8, ARHGDIG, BCAT1, C5, CDK5RAP3, CEL, CLPS, CNTN6, CPA1, CPA2, CPA4, CTRB1, CTRB2, CTRC, CTRL, DCK, EEF1D, F11, FAM107A, FBXW12, GP2, GPAM, GPHA2, GPT, GSTA5, GUCA1C, IL22RA1, KCNJ16, KIRREL2, KLB, LMO3, MARVELD2, MAT1A, MEP1A, MYLK2, MYOM1, NPTX2, NR0B2, NUPR1, PAH, PCDHGB6, PDIA2, PDP2, PHYHD1, PLA2G1B, PNLIP, PNLIPRP1, PNLIPRP2, PRSS1, PRSS8, RAB26, REG1A, RNF186, RORC, RYR2, SALL3, SLC9A4, SST, STX19, TMEM125, UGT2A3, VIPR2, ZG16

Column: MOL2-14-1252-s003.xlsx-Suppl_table_2-Unnamed_5
Caption: P ≤ 0.01, absolute methylation difference ≥ 0.15. The data are available at Table **S2**  Table S2. List of differentially methylated regions (DMRs)  Click here for additional data file
Genes (1077): A1CF, A2M, ABCA8, ABCC11, ABCC9, ABCG2, ACACB, ACAN, ACAP1, ACSM6, ACTA1, ACTG1, ACTL6B, ACY3, ADAM12, ADAM28, ADAMTS12, ADAMTS16, ADAMTS18, ADAMTS2, ADAMTS20, ADAMTSL3, ADARB1, ADCY8, ADGRD1, ADGRG1, ADGRG5, ADGRL4, ADH1A, ADH6, AGMO, AHNAK, AIRE, AJAP1, AK3, AKAIN1, AKR1B15, AKR1C2, AKR7L, ALDH3A1, ALDH8A1, ALDOB, ALOX12, AMBP, AMPH, AMT, AMY2A, ANGPT2, ANGPTL1, ANGPTL4, ANKRD22, ANKRD55, ANKS4B, ANKUB1, AOAH, APCDD1L, APOA2, APOBEC2, APOBR, AQP1, AQP12A, AQP8, ARHGAP30, ARHGDIG, ARHGEF38, ARHGEF5, ARL5C, ART4, ASB16, ASB2, ASB5, ASCL2, ASCL5, ATP2C1, ATP6V1G3, ATP8A2, AZIN1, B3GALT4, B3GNT6, BANF2, BARHL2, BBC3, BCAT1, BCL2L11, BCL2L15, BCS1L, BGLAP, BHLHE23, BIN2, BLNK, BMAL2, BOLL, BRINP1, BSPRY, BST2, BTBD18, BTN3A2, C10orf53, C10orf71, C11orf21, C11orf87, C12orf42, C15orf62, C16orf54, C19orf67, C1QTNF3, C1orf162, C1orf210, C22orf15, C22orf42, C3AR1, C3orf62, C4BPA, C4BPB, C4orf50, C5, C6orf89, C8A, C8orf34, C9orf152, CA10, CA9, CABLES1, CACNA1B, CACNB2, CACNG7, CACNG8, CALCRL, CALD1, CAMK2A, CAPN2, CAPSL, CAPZA2, CASS4, CAVIN3, CBLN4, CCDC159, CCDC198, CCDC8, CCDC88B, CCL26, CCN4, CCNA1, CCRL2, CD244, CD300A, CD36, CD37, CD48, CD5, CD53, CD68, CD69, CD81, CD84, CDC42EP5, CDC50B, CDH12, CDH18, CDH20, CDH4, CDK5RAP3, CDKN2A, CDRT15L2, CDX2, CEL, CELA2A, CELA3A, CELA3B, CELF2, CEP128, CEP164, CERS4, CFAP144, CFAP157, CFAP161, CFAP251, CFAP45, CFAP90, CFAP92, CFD, CHL1, CHMP7, CIDEA, CIITA, CIMIP4, CIRBP, CKMT2, CLCA1, CLCNKB, CLDN8, CLEC14A, CLEC2B, CLEC2L, CLIC2, CLIC3, CLIC5, CLIP3, CLN8, CLPS, CLUH, CLXN, CMTM3, CNEP1R1, CNGA2, CNKSR1, CNTN4, CNTN6, CNTNAP2, CNTNAP5, COL4A1, COX7A2, CPA1, CPA2, CPA4, CPB2, CPN1, CPSF4L, CPT1A, CPXM1, CRACD, CRACR2B, CRIPTO, CRISP2, CRMP1, CRP, CRYZL1, CSMD1, CSRNP1, CSRNP3, CST7, CTNNA1, CTNNA2, CTNND1, CTRB1, CTRB2, CTRC, CTRL, CTXN3, CXCL10, CXCL17, CXCR1, CXCR3, CYB5R2, CYP11A1, CYP2C8, CYP3A43, CYP4B1, CYP7A1, CYP8B1, CYYR1, DAPP1, DBX1, DCAF12L1, DCK, DCSTAMP, DDAH1, DEFB124, DEFB132, DGKI, DLEC1, DLEU7, DMD, DNAAF4, DNAH8, DNAI1, DNAJC6, DNALI1, DNMT3L, DOC2B, DPP6, DPYS, DRC7, DRD5, DRP2, DSCAM, ECM2, EDAR, EEF1D, EGLN1, EHF, ELAVL4, ELF5, ELP3, EMB, EMG1, ENG, EPOR, ERG, ERICH1, ERLN, ERN1, ERP27, ETS1, ETV2, EVA1A, EVI2B, EVX1, EXOC3L2, EXTL1, EYA4, F11, FAAH, FABP9, FAM107A, FAM124B, FAM135B, FAM149A, FAM177A1, FAM184A, FAP, FBP2, FBXL7, FBXO39, FBXW12, FCMR, FCRLA, FERD3L, FERMT3, FIBIN, FILIP1, FITM1, FLT1, FMO1, FNDC11, FOXB2, FOXC2, FOXI2, FREY1, FRK, FRMD4B, FRMD7, FRMPD4, FRY, FSBP, FSHR, FSIP2, FXYD3, FXYD7, FZD10, GABRG1, GABRG3, GALNT13, GALNT17, GALNT6, GALNT9, GALR1, GAPT, GATA4, GBP4, GBX2, GC, GCC1, GCSAM, GDF10, GDNF, GFRA2, GGCT, GGT6, GIMAP2, GINS2, GJB1, GJD2, GLRA1, GLRB, GLRX, GNE, GOLGA1, GP2, GPAM, GPBAR1, GPHA2, GPR132, GPR146, GPR149, GPR26, GPR82, GPR88, GPT, GRAMD1B, GRAP2, GRB7, GRIA4, GRIK3, GRM5, GSC2, GSG1L, GSTA1, GSTA3, GSTA5, GUCA1C, GUCA2B, GUCY2D, GZMA, H4C12, H4C9, HAO1, HCLS1, HCST, HDDC2, HECW1, HGD, HKDC1, HLA-DPA1, HMGCLL1, HMGCS2, HNF1A, HNF4A, HOXA2, HOXA3, HOXA4, HOXA5, HOXA7, HOXB1, HOXB3, HOXB4, HOXB6, HOXB7, HOXD1, HOXD10, HOXD12, HOXD3, HOXD4, HOXD8, HOXD9, HP, HPN, HPR, HS3ST2, HSD17B1, HSPB9, HTR1A, HTR2B, HTR2C, HTR3B, HTR3D, HYPK, IFI16, IFITM5, IGFALS, IGSF23, IKZF1, IL11RA, IL1B, IL22RA1, IL23A, IL2RG, IMP3, IMPG1, INMT, INPP5J, INSL6, INSYN2B, IQCJ, IQCJ-SCHIP1, IQSEC3, IRGC, IRX1, IRX4, IRX6, ISG20, ITGA8, ITGAE, ITGB6, ITIH1, ITIH2, ITIH4, IYD, JAG2, JCAD, KAZALD1, KCNA3, KCNA4, KCNA5, KCNC2, KCNE4, KCNIP2, KCNIP4, KCNJ1, KCNJ13, KCNJ16, KCNK17, KCNK9, KCTD2, KHDRBS2, KIF12, KIRREL2, KLB, KLHL6, KLK10, KLK15, KLRK1, KRT23, KRT38, KRT39, KRT8, KRT86, KRTAP1-1, KRTAP19-1, KRTAP2-4, KRTAP4-8, KRTAP5-1, KRTCAP3, LAG3, LAMA1, LARP1, LAT, LCE3E, LCN2, LEP, LGALS3BP, LGALS4, LGI4, LHCGR, LHFPL4, LIPH, LMNTD1, LMO3, LNX1, LOXHD1, LPAR4, LRFN3, LRP5, LRRC10B, LRRC17, LRRC18, LRRC3B, LRRC4, LRRC4B, LSM12, LSP1, LTC4S, LTK, LY86, LYZ, LZTFL1, MAB21L1, MACC1, MACF1, MAP1LC3B2, MAPK13, MARVELD1, MARVELD2, MAT1A, MATN4, MBNL2, MDGA2, MEF2A, MEIOC, MEP1A, METTL6, MFSD6L, MIA2, MIDEAS, MKX, MPDZ, MROH9, MRPL34, MS4A14, MS4A7, MS4A8, MTAP, MTFR1L, MTMR11, MTMR7, MTNR1B, MUC15, MVB12A, MX2, MYADM, MYH14, MYLK2, MYO1G, MYOD1, MYOM1, NAGK, NANOG, NBL1, NBPF15, NCKAP1L, NCOR2, NDRG1, NDST4, NECTIN4, NEFH, NELL1, NETO1, NEUROD6, NEUROG1, NFAT5, NFKBID, NGEF, NIBAN2, NKX1-1, NKX2-6, NLGN3, NLRX1, NME4, NMRAL1, NOX3, NPAS4, NPBWR1, NPFFR1, NPLOC4, NPTX2, NPY, NPY5R, NR0B2, NR2F2, NR3C1, NR5A2, NRG1, NRK, NTMT1, NTMT2, NUPR1, NWD2, NXNL1, OAS2, OBP2B, OLIG2, ONECUT1, OR10G4, OR10S1, OR10Z1, OR13J1, OR1G1, OR2L3, OR2S2, OR2T34, OR2W1, OR4M2, OR4S2, OR51V1, OR52D1, OR52H1, OR52J3, OR52N2, OR5AK2, OR6C1, OR6K3, OR7G1, OR8D1, ORM1, OSM, OTC, P4HA2, PABPC1L2A, PABPC1L2B, PABPC5, PACRG, PAH, PAK6, PALLD, PALMD, PAMR1, PAQR6, PAQR7, PAX3, PAX9, PCDH10, PCDH8, PCDHA1, PCDHA2, PCDHA3, PCDHA4, PCDHA7, PCDHB15, PCDHB3, PCDHB4, PCDHB5, PCDHGA12, PCDHGA3, PCDHGA5, PCDHGA6, PCDHGA7, PCDHGA8, PCDHGB4, PCDHGB6, PCDHGC4, PCYT1B, PDCD1, PDCD1LG2, PDE1A, PDE4B, PDGFRB, PDIA2, PDP2, PDZRN3, PDZRN4, PEAK3, PENK, PEX19, PEX5L, PFKP, PHACTR3, PHF21B, PHKG1, PHLDB2, PHYHD1, PIAS2, PICALM, PIEZO2, PIK3CG, PIP5KL1, PKD1L2, PLA2G1B, PLA2G4F, PLAAT4, PLCB2, PLCL2, PLEKHG7, PLG, PLIN1, PLXDC1, PLXNB2, PNLIP, PNLIPRP1, PNLIPRP2, PNLIPRP3, PNPLA1, POF1B, POLD4, POLR3G, POU3F3, POU6F2, PPIL2, PPP1R37, PRAC2, PRB2, PRDM11, PRDM14, PRELP, PREX2, PRKCB, PRKCD, PRODH2, PROKR2, PROM2, PROX1, PRPH, PRR15L, PRR33, PRRG3, PRRX1, PRSS1, PRSS3, PRSS8, PSMG3, PTCHD4, PTHLH, PTK6, PTMS, PTP4A2, PTPN22, PTPN7, PTPRCAP, PTPRN, PVALEF, PWWP3B, PXDN, PXYLP1, PYCARD, QRFPR, RAB25, RAB26, RADIL, RALB, RANBP17, RASSF1, RASSF10, RBBP8NL, RBFOX1, RBM47, RBPJL, REG1A, REG3A, REG3G, REP15, RETNLB, RFFL, RGN, RGS14, RHOBTB2, RILP, RIMKLB, RIMS2, RIMS4, RINL, RIPOR2, RNF111, RNF128, RNF135, RNF186, RNF19A, RNPEPL1, ROBO2, ROPN1, ROPN1B, RORC, RPA3, RTKN, RTN4, RTP4, RUNX3, RYR2, RYR3, SALL1, SALL3, SAMD3, SAMD9L, SAXO1, SBK2, SCHIP1, SCIMP, SCML4, SCNN1A, SDCBP2, SEC23A, SECTM1, SELENBP1, SELPLG, SEMA3C, SEMA4A, SERPINA3, SERPINA4, SERPINA5, SERPINA6, SERTM1, SFRP1, SGK2, SH2B2, SH2D3C, SH3BP1, SH3GL3, SHISA6, SIGLEC11, SINHCAF, SIT1, SIX6, SLA, SLAMF1, SLAMF7, SLC11A2, SLC13A1, SLC15A2, SLC15A3, SLC16A1, SLC16A3, SLC16A5, SLC17A1, SLC17A4, SLC18A2, SLC18A3, SLC22A31, SLC22A9, SLC24A4, SLC25A2, SLC25A23, SLC25A34, SLC26A1, SLC26A9, SLC27A6, SLC28A1, SLC2A14, SLC32A1, SLC35D2, SLC35F4, SLC38A5, SLC4A3, SLC5A10, SLC5A8, SLC67A1, SLC6A11, SLC6A12, SLC6A13, SLC6A14, SLC6A15, SLC6A19, SLC6A2, SLC6A3, SLC7A14, SLC9A4, SLC9A9, SLC9C2, SLITRK1, SLITRK6, SLPI, SMAD3, SMIM17, SMIM22, SMIM3, SMIM43, SNAP91, SORCS1, SORCS3, SOX1, SOX11, SOX17, SOX6, SP140L, SPAG6, SPATA12, SPHKAP, SPIN2A, SPINK1, SPON1, SPON2, SPRR3, SPSB3, SRC, SRD5A2, SRGN, SRRM4, SRSF10, SRSF8, SST, SSTR3, SSTR4, ST6GAL2, ST7L, STAB1, STAT5A, STAT6, STC2, STING1, STX19, SULT2A1, SULT2B1, SULT4A1, SYN3, SYNDIG1L, SYT10, SYTL3, TAC3, TACC1, TAFA4, TAFA5, TAGAP, TAGLN, TANK, TAS2R42, TAS2R9, TBC1D10C, TBC1D19, TBX20, TCERG1L, TCF15, TCIM, TCP11, TERT, TESPA1, TEX19, TEX26, TFAP2E, TFPI2, TFR2, TINAG, TLR1, TLR4, TLR6, TLX3, TM4SF19, TM6SF1, TMC6, TMED6, TMEM108, TMEM125, TMEM132C, TMEM132D, TMEM168, TMEM170A, TMEM171, TMEM179, TMEM190, TMEM200A, TMEM204, TMEM71, TMEM72, TMPRSS11E, TMPRSS12, TMPRSS13, TMT1A, TNFSF18, TNFSF8, TOGARAM2, TOR4A, TREH, TREM1, TREML2, TRH, TRIM22, TRIM40, TRIM58, TRIM63, TRIML2, TRIP11, TRPM2, TRPM3, TRPV2, TRPV6, TSACC, TSKU, TSPAN31, TSPAN32, TTC39C, TTLL10, TTLL11, TUBB6, TUNAR, TWIST1, TWIST2, TXNDC9, TYROBP, UBXN8, UCHL1, UCN, UCN3, UGT2A3, UNC5D, UQCC3, USH2A, USP6, UTF1, VAMP5, VAT1L, VAX1, VCAM1, VDR, VIPR2, VPS72, VSIG10L, VSTM2B, VWA1, VWA3A, VWC2, WDR41, WT1, WWTR1, XAF1, XDH, XKR4, ZBED2, ZBTB18, ZC3H12D, ZFP30, ZFP42, ZFY, ZG16, ZIC1, ZIC3, ZIC5, ZNF135, ZNF154, ZNF208, ZNF217, ZNF382, ZNF454, ZNF471, ZNF484, ZNF492, ZNF529, ZNF532, ZNF540, ZNF565, ZNF573, ZNF578, ZNF638, ZNF667, ZNF728, ZNF729, ZNF732, ZNF835, ZNF98, ZSCAN1, ZSCAN18, ZSCAN5A
